Paper: PMC8854573
Source: Rummagene, which extracts columns of genes from supplementary tables. Genes are given as human symbols even where the study used another organism, and not in the table's order.

Column: 41467_2022_28593_MOESM7_ESM.xlsx-Transcription_Factor_PPIs-Term
Caption: relevance of ATF2 in the SAMC cluster (see TF PPI tab in Supplementary Data **4**)  Supplementary Data 4
Genes (126): AR ATF2 ATF3 BCL11A BHLHE40 BRCA1 BRF1 CBFB CBX3 CCND1 CCNE1 CDKN1B CEBPA CEBPB CHD1 CREB1 CREM CTCF CTNNB1 E2F6 EED ELK1 EP300 EPAS1 ERG ESR1 ESR2 ETS1 FOS FOXA2 FOXM1 FOXP2 FOXP3 GATA4 GFI1B HDAC2 HDAC8 HEY1 HIF1A HNF1A HNF4G HTT ILF2 ILF3 IRF3 JUN KLF4 KLF7 KRT7 LMX1B MAFK MAX MEF2C MITF MXI1 MYB MYC NANOG NCOA1 NCOR1 NEUROD1 NFATC1 NFE2 NFE2L2 NFIC NFKB1 NFYA NOD2 NOTCH1 NR1I2 NR2C2 NR3C1 NR4A1 PADI4 PCGF2 PHF8 POLR2A POU5F1 PPARD PPARG PPARGC1A PRDM1 RAD21 RARA RARG RCOR3 RNF2 RUNX1 RUNX3 SETDB1 SIN3A SIRT3 SIRT6 SMAD1 SMAD2 SMAD3 SMAD4 SMARCA4 SMARCB1 SMARCC2 SP1 SP2 SPI1 SREBF1 STAT1 STAT2 STAT3 STAT5A STAT5B STAT6 TAF1 TAF7 TARDBP TBP TCF3 TCF4 TCOF1 TP53 TP63 TRIM28 UPF1 USF1 XRCC4 YAP1 YY1 ZBTB7A

Column: 41467_2022_28593_MOESM7_ESM.xlsx-Enrichr_Submissions_TF-Term
Caption: relevance of ATF2 in the SAMC cluster (see TF PPI tab in Supplementary Data **4**)  Supplementary Data 4
Genes (1676): ADAMTS17 ADAMTS19 ADAR ADNP ADNP2 AEBP2 AFF1 AFF3 AFF4 AHCTF1 AHDC1 AHR AIRE AKAP8 AKAP8L AKNA ALX1 ALX3 ALX4 ANAPC2 ANKZF1 APTX AR ARGFX ARID2 ARID3A ARID5B ARNT ARNT2 ARX ASCL1 ASCL2 ASCL3 ASCL4 ASH1L ATF1 ATF2 ATF3 ATF4 ATF5 ATF6 ATF7 ATMIN ATOH1 ATOH7 ATOH8 ATXN7 BACH1 BACH2 BARHL1 BARHL2 BARX1 BARX2 BATF BATF2 BATF3 BAZ2A BAZ2B BBX BCL11A BCL11B BCL6 BCL6B BCLAF1 BDP1 BMAL1 BMAL2 BMP2 BNC1 BNC2 BOLA1 BOLA3 BPNT1 BRD9 BRPF1 BSX CAMTA1 CAMTA2 CARHSP1 CASZ1 CBFB CBLL1 CBLL2 CBX2 CCDC71 CD36 CDC5L CDX1 CDX2 CDX4 CEBPA CEBPB CEBPE CEBPG CEBPZ CENPB CENPT CHD1 CHD2 CHD6 CHD7 CHD9 CHRAC1 CIC CIZ1 CLOCK COPS2 COPS3 COPS4 CPSF4 CPSF4L CREB1 CREB3 CREB3L1 CREB3L2 CREB3L3 CREB3L4 CREB5 CREBL2 CREBZF CREM CRX CSDC2 CSDE1 CTCF CTCFL CUL1 CUL2 CUL3 CUL4A CUL4B CUL5 CUX1 CUX2 CXXC1 DACH1 DBP DBX1 DBX2 DDIT3 DEAF1 DEK DEPDC1 DEPDC1B DEPDC4 DEPDC5 DEPDC7 DHX34 DHX57 DLX1 DLX2 DLX3 DLX4 DLX5 DLX6 DMAP1 DMBX1 DMC1 DMRT1 DMRT2 DMRT3 DMRTA1 DMRTA2 DMRTB1 DMRTC2 DMTF1 DNAJC1 DNAJC2 DNAJC21 DOT1L DPF2 DPF3 DPRX DR1 DRAP1 DRGX DSP DUS3L DUSP12 DUXA DVL1 DVL2 DVL3 DZIP1 DZIP1L E2F1 E2F2 E2F3 E2F4 E2F5 E2F6 E2F7 E2F8 E4F1 EBF1 EBF3 EBF4 EDF1 EEA1 EGR1 EGR2 EGR3 EGR4 EHF EIF3K ELF2 ELF3 ELF4 ELF5 ELK3 ELK4 EMX1 EMX2 EN1 EN2 EOMES EP400 EPAS1 ERF ERG ESR1 ESR2 ESRRA ESRRB ESRRG ESX1 ETS1 ETS2 ETV1 ETV2 ETV3 ETV3L ETV4 ETV5 ETV6 ETV7 EVX1 EVX2 EWSR1 EXOC2 EZH1 EZH2 FAM171B FARSA FARSB FBN1 FBXO41 FERD3L FEV FEZF1 FGD1 FIGLA FIZ1 FLI1 FMNL2 FOS FOSB FOSL1 FOSL2 FOXA1 FOXA2 FOXA3 FOXB1 FOXB2 FOXC1 FOXC2 FOXD2 FOXD3 FOXD4 FOXD4L1 FOXD4L3 FOXD4L5 FOXD4L6 FOXE1 FOXE3 FOXF1 FOXF2 FOXG1 FOXH1 FOXI1 FOXJ1 FOXJ2 FOXJ3 FOXK1 FOXK2 FOXL1 FOXL2 FOXM1 FOXN1 FOXN2 FOXN3 FOXN4 FOXO1 FOXO3 FOXO4 FOXO6 FOXP1 FOXP2 FOXP3 FOXP4 FOXQ1 FOXR1 FOXR2 FOXS1 GABPA GABPB1 GATA1 GATA2 GATA3 GATA4 GATA5 GATA6 GATAD1 GATAD2A GATAD2B GBX1 GBX2 GCM1 GCM2 GFI1 GFI1B GLI1 GLI2 GLI3 GLIS1 GLIS2 GLIS3 GMEB1 GMEB2 GON4L GPATCH8 GPR155 GRHL1 GRHL2 GRHL3 GRM6 GSC GSC2 GSX1 GSX2 GTF2E2 GTF2F1 GTF2F2 GTF2H2 GTF2IRD2 GTF2IRD2B GTF3A GZF1 H1-0 H1-1 H1-10 H1-2 H1-3 H1-4 H1-5 H1-6 H1-8 HAND1 HAND2 HBP1 HDX HELT HELZ HES1 HES2 HES3 HES4 HES5 HES6 HES7 HESX1 HEY1 HEY2 HEYL HHEX HIC1 HIC2 HIF1A HIF3A HIVEP1 HIVEP2 HIVEP3 HLF HLX HMBOX1 HMG20A HMG20B HMGA1 HMGA2 HMGB1 HMGB2 HMGB3 HMGB4 HMX1 HMX2 HMX3 HNF1A HNF1B HNF4A HNF4G HOMEZ HOPX HOXA1 HOXA10 HOXA11 HOXA13 HOXA2 HOXA3 HOXA4 HOXA5 HOXA6 HOXA7 HOXA9 HOXB1 HOXB13 HOXB2 HOXB3 HOXB4 HOXB5 HOXB6 HOXB7 HOXB8 HOXB9 HOXC10 HOXC11 HOXC12 HOXC13 HOXC4 HOXC5 HOXC6 HOXC8 HOXC9 HOXD1 HOXD10 HOXD11 HOXD12 HOXD13 HOXD3 HOXD4 HOXD8 HOXD9 HP1BP3 HSF2 HSF4 HSF5 ID1 ID2 ID3 ID4 IFI16 IKZF1 IKZF2 IKZF3 IKZF4 IKZF5 INF2 INSM1 INSM2 IRF1 IRF2 IRF3 IRF4 IRF5 IRF6 IRF7 IRF8 IRF9 IRX1 IRX2 IRX3 IRX4 IRX5 IRX6 ISL1 ISL2 ISX JAZF1 JDP2 JRKL JUN JUNB JUND KAT5 KCMF1 KIAA1549 KIN KLF1 KLF10 KLF11 KLF12 KLF13 KLF14 KLF15 KLF16 KLF17 KLF2 KLF3 KLF4 KLF5 KLF6 KLF7 KLF8 KLF9 KNTC1 KRABD5 LARP1 LARP4 LARP6 LARP7 LBX1 LBX2 LCOR LCORL LEF1 LENG9 LEUTX LGR4 LHX1 LHX2 LHX3 LHX4 LHX5 LHX6 LHX8 LHX9 LIN28B LMX1A LMX1B LYL1 MACF1 MAEL MAF MAFA MAFB MAFF MAFG MAFK MATR3 MAX MAZ MBD1 MBD2 MBD3 MBD4 MBNL1 MBNL2 MBNL3 MECP2 MEF2A MEF2B MEF2C MEF2D MEIS1 MEIS2 MEIS3 MEOX1 MEOX2 MESP1 MESP2 MET MGA MGMT MIER1 MIER2 MIER3 MINK1 MITF MIXL1 MKRN1 MKRN2 MKRN3 MKX MLLT1 MLLT3 MLX MLXIP MLXIPL MNT MNX1 MRPL28 MRRF MSC MSGN1 MST1R MSX1 MSX2 MTA1 MTA2 MTA3 MXD1 MXD3 MXD4 MXI1 MYB MYBL1 MYBL2 MYC MYCN MYF5 MYF6 MYNN MYOD1 MYOG MYSM1 MZF1 NANOG NCOA1 NCOA2 NCOA3 NCOR1 NCOR2 NEUROD1 NEUROD4 NEUROD6 NEUROG1 NEUROG2 NEUROG3 NFAT5 NFATC1 NFATC2 NFATC3 NFATC4 NFE2 NFE2L1 NFE2L2 NFE2L3 NFIA NFIB NFIC NFIL3 NFIX NFKB1 NFKB2 NFRKB NFX1 NFXL1 NFYA NFYB NFYC NHLH1 NHLH2 NKRF NOBOX NOC3L NOC4L NOTO NPAS1 NPAS2 NPAS3 NPAS4 NR0B1 NR0B2 NR1D1 NR1D2 NR1H2 NR1H3 NR1H4 NR1I2 NR1I3 NR2C1 NR2C2 NR2E1 NR2E3 NR2F1 NR2F2 NR2F6 NR3C1 NR3C2 NR4A1 NR4A2 NR4A3 NR5A1 NR5A2 NR6A1 NRF1 NRK NRL NUFIP1 NUP42 OLIG1 OLIG2 OLIG3 ONECUT1 ONECUT2 ONECUT3 OSR2 OTOP3 OTP OTX1 OTX2 OVOL1 OVOL2 PARP12 PATZ1 PAWR PAX1 PAX2 PAX3 PAX4 PAX5 PAX6 PAX7 PAX8 PAX9 PBRM1 PBX1 PBX2 PBX3 PBX4 PCGF6 PCSK6 PDS5B PDX1 PGR PHB2 PHF20 PHF21A PHOX2A PHOX2B PITX1 PITX2 PITX3 PKHD1 PKHD1L1 PKNOX1 PKNOX2 PLAG1 PLAGL1 PLAGL2 PLEK PLEK2 PLEKHA4 PLXNA1 PLXNA2 PLXNA3 PLXNA4 PLXNB1 PLXNB2 PLXNB3 PLXNC1 PLXND1 PMS1 POGK POGZ POLE3 POLE4 POLR2L POU1F1 POU2F1 POU2F2 POU2F3 POU3F1 POU3F2 POU3F3 POU3F4 POU4F1 POU4F2 POU4F3 POU5F1 POU6F1 POU6F2 PPARA PPARD PPARG PPP1R10 PPP1R13L PPP2R3B PRB3 PRB4 PRDM1 PRDM10 PRDM12 PRDM13 PRDM14 PRDM15 PRDM16 PRDM2 PRDM4 PRDM5 PRDM6 PRDM7 PRDM8 PRDM9 PREB PRMT3 PROP1 PROX1 PROX2 PRR12 PRR3 PRRX1 PRRX2 PSMD11 PSMD12 PTF1A RAD51 RAG1 RAPGEF3 RAPGEF4 RAPGEF5 RARA RARB RARG RAX RAX2 RBAK RBM10 RBM20 RBM22 RBM26 RBM27 RBM5 RBM6 RBPJ RBPJL RC3H1 RC3H2 RCOR1 RCOR2 RCOR3 REL RELA RELB RELL2 REPIN1 RERE REST RFX1 RFX2 RFX3 RFX4 RFX5 RFX6 RFX7 RFXANK RGS11 RGS6 RGS9 RHOXF1 RHOXF2 RHOXF2B RIOK2 RLF RNASE2 RNF113A RNF113B RNF114 RNF125 RNF138 RNF166 RORA RORB RORC RPA4 RREB1 RUNX1 RUNX2 RUNX3 RXRA RXRB RXRG SALL1 SALL2 SALL3 SALL4 SATB1 SATB2 SCAPER SCML4 SCRT1 SCRT2 SEBOX SEMA4A SETBP1 SETDB1 SETDB2 SF3A2 SF3A3 SHOX SHOX2 SHPRH SIM1 SIM2 SIX1 SIX2 SIX3 SIX4 SIX5 SIX6 SKIL SLC22A4 SLC2A4RG SLC30A9 SLC39A10 SMAD1 SMAD2 SMAD3 SMAD4 SMAD5 SMAD6 SMAD7 SMAD9 SMARCA1 SMARCA5 SMARCC1 SMARCC2 SMARCE1 SNAI1 SNAI2 SNAI3 SNAPC4 SOHLH1 SOHLH2 SORBS2 SOX1 SOX10 SOX11 SOX12 SOX13 SOX14 SOX15 SOX17 SOX18 SOX2 SOX21 SOX3 SOX30 SOX4 SOX5 SOX6 SOX7 SOX8 SOX9 SP1 SP100 SP110 SP140 SP2 SP3 SP4 SP5 SP6 SP7 SP8 SPDEF SPI1 SPIB SPIC SRCAP SREBF1 SREBF2 SRF SRY SSB SSH1 SSH2 SSH3 SSRP1 ST18 STAT1 STAT2 STAT3 STAT4 STAT5A STAT5B STAT6 SUZ12 TAL1 TAL2 TAX1BP1 TBR1 TBX1 TBX10 TBX15 TBX18 TBX19 TBX2 TBX20 TBX21 TBX3 TBX4 TBX5 TBX6 TBXT TCEAL8 TCF12 TCF15 TCF19 TCF20 TCF21 TCF23 TCF24 TCF25 TCF3 TCF4 TCF7 TCF7L1 TCF7L2 TCFL5 TEAD1 TEAD2 TEAD3 TEAD4 TEF TERF1 TERF2 TERF2IP TFAM TFAP2A TFAP2B TFAP2C TFAP2D TFAP2E TFAP4 TFCP2 TFCP2L1 TFDP1 TFDP2 TFDP3 TFE3 TFEB TFEC TGIF1 TGIF2 TGIF2LX TGIF2LY THAP1 THAP10 THAP11 THAP2 THAP3 THAP4 THAP6 THAP7 THAP8 THAP9 THRA THRB TIGD2 TIGD3 TIGD4 TIGD5 TIGD6 TIGD7 TIPARP TLX1 TLX2 TLX3 TOE1 TOX TOX2 TOX3 TOX4 TP53 TP63 TP73 TPRX1 TRAFD1 TRERF1 TRIM3 TRIM32 TRIT1 TRMT1 TRPS1 TSC22D1 TSC22D2 TSC22D3 TSC22D4 TSHZ1 TSHZ2 TSHZ3 TUB TUT1 TUT4 TUT7 TWIST1 U2AF1 U2AF1L4 UBE2K UBP1 UBR4 UBTF UNCX UNK UNKL USF1 USF2 USP39 VAX1 VAX2 VDR VENTX VEZF1 VPS72 VSX1 VSX2 WDHD1 WIZ WNT8B WT1 XBP1 XPA YBX1 YBX2 YEATS2 YEATS4 YOD1 YY1 YY2 ZBED1 ZBED2 ZBED3 ZBED4 ZBP1 ZBTB1 ZBTB10 ZBTB11 ZBTB12 ZBTB16 ZBTB17 ZBTB2 ZBTB20 ZBTB22 ZBTB24 ZBTB25 ZBTB26 ZBTB3 ZBTB32 ZBTB33 ZBTB34 ZBTB35 ZBTB37 ZBTB38 ZBTB39 ZBTB4 ZBTB40 ZBTB43 ZBTB44 ZBTB45 ZBTB46 ZBTB47 ZBTB48 ZBTB5 ZBTB6 ZBTB7A ZBTB7B ZBTB7C ZBTB9 ZC3H10 ZC3H11A ZC3H13 ZC3H14 ZC3H15 ZC3H18 ZC3H3 ZC3H4 ZC3H6 ZC3H7A ZC3H7B ZC3H8 ZC3HAV1 ZDHHC11 ZDHHC19 ZEB1 ZEB2 ZFAT ZFHX2 ZFHX3 ZFHX4 ZFP1 ZFP14 ZFP2 ZFP28 ZFP3 ZFP30 ZFP36 ZFP36L1 ZFP36L2 ZFP37 ZFP41 ZFP42 ZFP57 ZFP62 ZFP64 ZFP82 ZFP90 ZFP91 ZFP92 ZFPM1 ZFPM2 ZFR ZFR2 ZFX ZFY ZFYVE26 ZGPAT ZHX1 ZHX2 ZHX3 ZIC1 ZIC2 ZIC3 ZIC4 ZIC5 ZIK1 ZIM2 ZKSCAN1 ZKSCAN2 ZKSCAN3 ZKSCAN4 ZKSCAN5 ZMAT1 ZMAT2 ZMAT3 ZMAT5 ZNF10 ZNF100 ZNF101 ZNF107 ZNF114 ZNF117 ZNF12 ZNF121 ZNF124 ZNF132 ZNF133 ZNF134 ZNF135 ZNF136 ZNF14 ZNF140 ZNF141 ZNF142 ZNF143 ZNF146 ZNF148 ZNF154 ZNF155 ZNF157 ZNF16 ZNF160 ZNF165 ZNF169 ZNF17 ZNF174 ZNF175 ZNF177 ZNF18 ZNF180 ZNF181 ZNF182 ZNF184 ZNF189 ZNF19 ZNF197 ZNF2 ZNF20 ZNF200 ZNF202 ZNF205 ZNF207 ZNF211 ZNF212 ZNF213 ZNF214 ZNF215 ZNF217 ZNF219 ZNF22 ZNF221 ZNF222 ZNF223 ZNF224 ZNF226 ZNF227 ZNF229 ZNF23 ZNF230 ZNF232 ZNF233 ZNF234 ZNF235 ZNF236 ZNF239 ZNF24 ZNF248 ZNF25 ZNF250 ZNF251 ZNF254 ZNF256 ZNF257 ZNF26 ZNF260 ZNF263 ZNF264 ZNF266 ZNF267 ZNF268 ZNF273 ZNF274 ZNF275 ZNF276 ZNF277 ZNF28 ZNF280A ZNF280B ZNF280C ZNF280D ZNF281 ZNF282 ZNF283 ZNF284 ZNF286A ZNF287 ZNF292 ZNF296 ZNF3 ZNF30 ZNF300 ZNF302 ZNF304 ZNF311 ZNF316 ZNF317 ZNF318 ZNF319 ZNF32 ZNF320 ZNF324 ZNF326 ZNF329 ZNF331 ZNF333 ZNF334 ZNF335 ZNF337 ZNF33A ZNF33B ZNF34 ZNF341 ZNF343 ZNF346 ZNF347 ZNF35 ZNF350 ZNF354A ZNF354B ZNF354C ZNF358 ZNF362 ZNF365 ZNF366 ZNF367 ZNF37A ZNF382 ZNF383 ZNF384 ZNF385A ZNF385B ZNF385C ZNF385D ZNF391 ZNF394 ZNF395 ZNF396 ZNF398 ZNF404 ZNF407 ZNF408 ZNF41 ZNF410 ZNF414 ZNF415 ZNF416 ZNF417 ZNF418 ZNF419 ZNF420 ZNF423 ZNF425 ZNF426 ZNF428 ZNF429 ZNF43 ZNF430 ZNF431 ZNF432 ZNF433 ZNF436 ZNF438 ZNF439 ZNF44 ZNF440 ZNF441 ZNF442 ZNF443 ZNF444 ZNF445 ZNF446 ZNF449 ZNF45 ZNF451 ZNF460 ZNF461 ZNF462 ZNF467 ZNF468 ZNF470 ZNF471 ZNF473 ZNF474 ZNF48 ZNF480 ZNF483 ZNF484 ZNF485 ZNF486 ZNF487 ZNF488 ZNF490 ZNF491 ZNF493 ZNF496 ZNF500 ZNF501 ZNF502 ZNF503 ZNF506 ZNF507 ZNF511 ZNF512 ZNF512B ZNF513 ZNF514 ZNF516 ZNF517 ZNF518A ZNF518B ZNF519 ZNF521 ZNF524 ZNF526 ZNF528 ZNF529 ZNF532 ZNF536 ZNF540 ZNF541 ZNF543 ZNF544 ZNF546 ZNF547 ZNF548 ZNF549 ZNF550 ZNF551 ZNF552 ZNF554 ZNF555 ZNF556 ZNF557 ZNF558 ZNF559 ZNF560 ZNF561 ZNF562 ZNF563 ZNF564 ZNF565 ZNF566 ZNF567 ZNF568 ZNF569 ZNF57 ZNF570 ZNF571 ZNF572 ZNF573 ZNF574 ZNF575 ZNF576 ZNF577 ZNF578 ZNF579 ZNF580 ZNF581 ZNF582 ZNF583 ZNF584 ZNF585A ZNF585B ZNF586 ZNF587 ZNF589 ZNF592 ZNF593 ZNF594 ZNF595 ZNF596 ZNF597 ZNF598 ZNF599 ZNF600 ZNF605 ZNF606 ZNF607 ZNF608 ZNF609 ZNF610 ZNF611 ZNF613 ZNF615 ZNF616 ZNF618 ZNF619 ZNF620 ZNF621 ZNF622 ZNF623 ZNF624 ZNF625 ZNF626 ZNF627 ZNF628 ZNF629 ZNF638 ZNF639 ZNF641 ZNF644 ZNF646 ZNF648 ZNF649 ZNF652 ZNF653 ZNF654 ZNF655 ZNF658 ZNF660 ZNF662 ZNF664 ZNF665 ZNF667 ZNF668 ZNF669 ZNF671 ZNF672 ZNF674 ZNF675 ZNF676 ZNF677 ZNF678 ZNF679 ZNF680 ZNF681 ZNF682 ZNF683 ZNF687 ZNF688 ZNF689 ZNF69 ZNF691 ZNF692 ZNF696 ZNF697 ZNF699 ZNF7 ZNF70 ZNF700 ZNF701 ZNF703 ZNF704 ZNF705A ZNF705D ZNF706 ZNF707 ZNF708 ZNF709 ZNF71 ZNF710 ZNF711 ZNF713 ZNF717 ZNF718 ZNF721 ZNF738 ZNF74 ZNF740 ZNF746 ZNF747 ZNF749 ZNF750 ZNF75A ZNF75D ZNF76 ZNF761 ZNF763 ZNF764 ZNF765 ZNF766 ZNF768 ZNF77 ZNF770 ZNF771 ZNF772 ZNF773 ZNF774 ZNF775 ZNF776 ZNF777 ZNF778 ZNF780A ZNF780B ZNF782 ZNF783 ZNF784 ZNF786 ZNF787 ZNF789 ZNF79 ZNF790 ZNF791 ZNF792 ZNF793 ZNF799 ZNF8 ZNF80 ZNF800 ZNF804A ZNF805 ZNF808 ZNF81 ZNF821 ZNF823 ZNF827 ZNF829 ZNF83 ZNF830 ZNF831 ZNF835 ZNF836 ZNF837 ZNF839 ZNF84 ZNF841 ZNF843 ZNF845 ZNF846 ZNF85 ZNF875 ZNF90 ZNF91 ZNF92 ZNF93 ZNF99 ZNFX1 ZRSR2 ZSCAN10 ZSCAN12 ZSCAN16 ZSCAN18 ZSCAN2 ZSCAN20 ZSCAN21 ZSCAN22 ZSCAN23 ZSCAN29 ZSCAN4 ZSCAN5A ZSCAN5B ZSCAN5C ZUP1 ZXDA ZXDB ZXDC ZZZ3
